Source: Rummagene, which extracts columns of genes from supplementary tables. Genes are given as human symbols even where the study used another organism, and not in the table's order.

Genes (10): ATM, CDK7, CHEK1, DDIT3, RAD21, RAD51, SIRT1, SMC1A, SUMO1, TP53
Column: ijms-20-01038.nxml--Symbol_of_Genes
Caption: pathway for DDR. Genes that were upregulated by more than 1-fold are listed in **Table 1**  Induction of mRNA expression of DNA-damage genes in NCI-H292 cellsTNFαATMCDK7CHEK1DDIT3RAD21RAD51SIRT1SMC1ASUMO1TP53

Paper: PMC6429428
